Paper: PMC10197845
Source: Rummagene, which extracts columns of genes from supplementary tables. Genes are given as human symbols even where the study used another organism, and not in the table's order.

Column: 12951_2023_1917_MOESM8_ESM.xlsx-P9-Gene_names
Caption: 2030 and 2626 proteins for urine-derived EV (Additional file 1: Fig. S2A, Additional file **8**)  Additional file 8: Table S2. MS/MS data
Genes (938): SERPINA5, FGL1, MYL6, RARS1, RPL9, ERO1A, ME1, PSMB3, LCE3D, STS, HPX, STAT3, COL6A1, KRT31, FCN3, RAB2A, HSP90AB1, ALOX12B, COX5B, TREX2, SUCLG1, HLA-DRB5, USO1, GAPDH, CORO1C, TYMP, THBS1, RPL18, ACTR2, HNRNPU, TMED10, ITGB3, ALDH7A1, PLA2G4D, RPL14, SERPIND1, SOD1, S100P, EEF1G, VDAC1, ARPC1A, KRT16, CTSH, KRT3, TSPAN2, KLK10, HRG, ANXA11, ABCB11, PABPC1, TUFM, PEBP1, NDUFS1, EIF2S1, GNAS, NCCRP1, YWHAZ, HBB, COL1A2, GM2A, CD5L, PTPRJ, CA2, F12, CYCS, KRT74, ARHGDIA, VDAC2, ATP12A, F11R, PRG4, ITIH4, C5, ORM1, NUDT5, CAPN1, GP9, RTCB, GP1BB, RPSA, PDCD6IP, ITGB1, PIGR, HNRNPM, SULT2B1, REEP5, HNRNPF, CFAP54, CYB5A, POLR1B, SERPINA6, XRCC6, MT-CO2, CLIP1, RPS9, CPN1, CD151, TCP1, ERP44, IDE, IFI30, SSR4, C8B, KRT36, ITIH1, NDUFB9, RACK1, SERPINA7, CAT, F5, CCT5, ATP5F1C, ACP3, CLRN3, GDA, SDHB, PKP3, HSPD1, ITGB2, TXNDC17, VAT1, MTPN, APOA2, C1orf56, COX7A2, GNB2, TUBA4A, HLA-B, KRT84, HRNR, USP5, KRT72, PNP, HK2, SAA2, IGL, TRAP1, KRTAP3-1, MUCL1, ACO2, CCT3, CD44, DSC1, COLEC10, GDI2, APEH, CD207, SHMT2, APOH, GPRC5C, CD59, MMRN1, LYN, KRT33A, HSPA8, GNG5, PLTP, PLG, ECHS1, ALDH2, DPYSL2, YWHAH, ITIH3, PROC, RNH1, MASP1, ADAM10, ENO1, TST, CD63, JCHAIN, LGALS3BP, PPP4C, MYCT1, GAA, ENDOD1, YWHAB, LDHA, NAMPT, GNAQ, KLKB1, GC, TPP1, TTR, COX4I1, PHGDH, SCGB2A1, GPLD1, TPI1, B2M, LIMS1, RPL22, EMCN, ATP5PO, FDPS, NSF, CTSD, ENDOU, RBP1, RPS18, ATP5MG, GYPA, ATP5F1B, IGFBP3, SPRR1A, ATP1B1, TXNL1, PAICS, C1QBP, VNN1, TM4SF4, APRT, AHCY, LUM, ATP5PB, TGM3, ATP1A1, GPI, SERPINA12, SERPING1, DSG1, PRKCSH, EIF4G1, S100A7A, HBD, PSME2, APOC3, ENG, PLBD1, UBE2N, PKP1, CAMK2D, RPLP2, CCT6B, KRT24, UBE2NL, SACK1H, HTATIP2, IDH2, FCGR3A, TRIM28, KLK5, SLC29A1, JUP, LTB4R, KRT10, RAN, PGLYRP2, CLIC1, TMED9, PTPRB, KRT33B, UCHL3, PLIN2, HLA-A, WDR1, RBP4, S100A11, ATP5MK, KRT85, BAIAP2, APOB, C16orf54, EEF1D, SLC44A2, RTN4, CFHR4, P4HB, PGD, GNB1, CDC42, NSFL1C, MTHFD1, RPL18A, RPS14, SHBG, S100A10, SERBP1, SERPINB1, CCT6A, CD37, MYH14, LACRT, PDIA3, LGALSL, ALDH3A2, CBR3, ATP5PD, KRT19, SPEN, DSC2, SBSN, AFAP1L1, CAPZB, SLC25A5, CALML3, CDH1, RPL15, LAP3, SLC25A3, KRTAP3-3, ARL8B, KRT25, HEBP2, CKMT1A, PARVB, S100A6, F8, KRT14, CTSA, IVL, ATP5F1A, SNRPE, DSTN, C5AR1, MUC5B, EPB41, ATP5MF, IGFALS, NHERF1, PSMD1, LRPPRC, CKB, CD36, KRT8, FAM151A, CST4, CAMP, USE1, GGH, ZNF185, CETP, PPIA, KRT6A, RAB8A, PGAM1, SLCO2A1, IMPA2, ALDOC, GOT2, SMR3B, ORM2, AGA, TUBB6, PRDX1, PCYOX1, PKM, SYPL1, PARK7, EPS8, GSN, C2, RPS16, LBP, CD9, CA4, SNAP23, GP1BA, ACTN1, DSP, ERBIN, PSMA4, PDLIM7, C4BPA, RAB5B, OTUB1, TGFBI, SAA4, DSC3, EPPK1, APOE, RPS8, GLTP, SLC4A1, TPM1, EHD1, KRT75, TRIM29, KRTAP13-4, SFN, TGM1, PEPD, HADHA, PPL, CCT2, CTNND1, CYRIB, NAPA, PSME1, KPLCE, ECM1, RPL11, S100A16, SERPINA3, MYH9, TUBA1B, RAP1B, NOP56, H4C1, HSPA5, MBL2, HLA-DRA, COL1A1, ALPL, TXN, CD82, CDA, DLD, CS, TUFT1, FH, CFHR2, A2ML1, MGST2, CNDP1, TUBB3, XPNPEP2, AKR1A1, ANGPTL6, SERPINB5, GLIPR2, GNAI2, NHERF2, C6, PAFAH1B1, RPS20, KPRP, CKAP4, EMD, AHNAK, CSTA, IL37, ACTR3, FERMT3, PRDX3, SLC2A1, BLMH, TMEM198, SDCBP, NUCLEOLIN, DPP4, PODXL, SPTAN1, C16orf46, KRT76, PSMD11, C1QB, STXBP5, GSDMA, ARF4, PLS3, C1S, KIF5B, CST6, RPN2, CLDN5, CTSV, HABP2, ICAM2, PLA2G7, C4A, PLEC, TPM4, PFKP, KRT78, RPS6, DMKN, POF1B, PLSCR1, IL1RN, ACLY, SAA1, KRT23, PECAM1, CCT4, HNRNPA2B1, LYPD3, ILK, CTSC, PPP2R2A, MRPL12, LCN2, FBLN1, RPS11, PSMD2, CALCRL, TKT, PFKL, CLEC3B, CNDP2, HSPA9, PSMB1, RPL12, ATP6V1G1, MYO1C, APOA1, ALDH9A1, KNG1, NIBAN2, PHB1, C4BPB, VIM, RPL7, IQGAP1, TALDO1, CANX, LPA, ANXA1, RPS3A, FCGBP, HSPE1, AMBP, SCPEP1, TMSB4X, PSMD7, EEF1B2, CFHR1, DYNLT3, EIF6, ATAD2, TFRC, TACSTD2, PTPRC, C8G, VTN, AK1, CAPZA1, CD53, PRMT1, SPINK5, DYNC1H1, RPL30, LYZ, AQP1, S100A7, IDH1, OSTC, MT-ATP6, KRT34, SLC44A1, FLOT1, PSMA6, MDH1, CPA4, SPRR4, ACTBL2, DMBT1, NDUFA5, RPL3, ITGA2B, SUB1, ADIPOQ, PSMD12, KLK7, GBA1, SERPINB12, LRP1, CP, HDLBP, TCEAL9, NDRG2, HPR, GNG12, EPRS1, HSPA2, CLU, GRN, PTGES3, FABP5, F9, S100A2, GGCT, SQOR, KRT2, HSPA4L, KRT5, SSC5D, UBA1, SEC22B, PHB2, KRT4, HIGD1A, APOF, CAND1, RPS2, SH3GL1, SLC1A5, BCHE, APOC2, HNRNPD, SPRR1B, AIMP1, ACTN4, KLK6, ASPRV1, HNRNPH1, COMP, PTBP1, PSMB6, HEG1, TAGLN2, XRCC5, ATRN, FLNB, C3, RAB7A, QSOX1, VDAC3, MFGE8, C1R, IL36G, HSD17B10, CAP1, GSTK1, ERH, CSE1L, S100A8, CAPNS1, KRT28, TARS1, TYROBP, C9, TMED7, MDH2, RALB, RANBP1, LMNA, KRTAP13-2, RPL19, CNFN, THBS2, DCD, PPBP, C4B, HSBP1L1, APOD, C7, PSMC3, CFI, LGALS7, HSP90AA1, RPN1, MARCKS, CFB, ZGRF1, CHD3, TPM2, U2AF1, RELN, VCP, CAPN2, NOL10, IGF2, FGB, RHOG, FN1, F13A1, SPRR2F, PRDX2, ACTG1, ANXA3, ATP6V1A, KRT6C, APOA4, PRDX6, KRT80, FETUB, TM4SF1, APOM, SCARB2, ECH1, CALML5, ELOVL1, AZGP1, ARRDC1, FGA, C1QTNF3, PROS1, TPR, RARRES1, ALB, ARPC4, EEF2, COL6A3, ATP6V1B2, PCBP1, AGT, SNRPD3, CUL1, CEACAM1, TXNDC5, CAPZA2, CD34, PYGB, SERPINA4, SERPINF2, GLRX, FOLH1, NAGK, NT5E, HNRNPA3, A1BG, PSAPL1, RPS5, SDR9C7, PSMA1, FGG, CASP14, ALDOA, PGK1, DLST, HLA-C, RPL4, AK3, FLG2, IDH3A, RAB14, VWF, CD177, CPN2, CARD9, SPRR2D, RPL7A, SLC3A2, FTL, PSMB5, EFEMP1, CDH5, F10, RPS3, KRT6B, SLC27A4, COLEC11, PSMD3, RDX, FGD6, KRTAP11-1, C1QA, TLN1, PSMC5, CMPK1, CTSB, HEXB, CLINT1, PSAP, RALA, ACTB, SERPINB4, HBA1, KRT77, PON1, RAB5C, CSRP1, CD14, SUCLG2, VPS35, CTNNA1, ABLIM1, TPM3, EZR, GYPC, GABRB2, KRT27, HSD17B4, DSG3, SF3A3, CYB5R3, SERPINF1, PC, BASP1, ANXA7, PSMA3, MME, FSCN1, NDRG1, DBNL, PPP2R1A, CBR1, HAL, HSPB1, LRRC15, LAMP1, HADHB, CDSN, AFM, COPB2, SERPINA1, RBKS, RAB10, KRT79, FCN2, YWHAG, FLOT2, KRT71, YWHAE, FASN, CRABP2, CYB5B, EVPL, GLUL, PIP, EIF4H, CFP, CRNN, ITIH2, APMAP, CAPG, CCT7, KRT1, NDUFA10, LDHB, NACA, A2M, CTNNB1, FLNA, RNASE7, KIAA0825, APOC4, SELPLG, GSTP1, CD109, PFN1, OLFM4, HNRNPUL2, PSMA2, VNN2, SERPINC1, S100A14, PRDX5, PLP2, VCL, PI3, STOM, TSG101, KRT13, PREP, KRTAP13-1, SERPINB3, S100A9, F13B, MASP2, EPS8L1, AHSG, GNG2, TSPAN9, KRT15, FLNC, PSMA5, APCS, TF, GDPD3, NDUFAB1, DECR1, CLIC4, CD81, HNRNPC, ALDH3A1, NPM1, SPRR2E, ETHE1, ARG1, ICAM1, LMNB1, HGFAC, TNC, HMOX2, EEA1, APOL1, LCP1, KRT9, PPIB, C8A, FLG, ACOT7, C1QC, SSR1, CFH, APOC1, ANXA5, F2, ITGA6, TUBB, RPL5, GPX3, TIMM13, LGALS1, PSMC2, TSPAN14, RPL6, CSTB, CPB2, SPN, TUBA1C, SELENOP, RSU1, UQCRC1, PZP, LY6D, ASAH1, EIF3B, ICAM3, HSP90B1, EHD4, RAC1, PTMA, LETM1, ANXA4, KRT17, PSMB4, ACADVL, CFL1, LTF, PSMB7, HNRNPK, YWHAQ, MSN, CLTC, COX5A, PDLIM4, MACF1, PPA1, CALR, SERPINB7, ARF5, HP, SELL, SPRR3, SSBP1, PA2G4, ANPEP, TEX12, KRT7, LRG1, UQCRC2, CCT8, LCAT, NARS1, SCGB1D1

Column: 12951_2023_1917_MOESM8_ESM.xlsx-P10-Gene_names
Caption: 2030 and 2626 proteins for urine-derived EV (Additional file 1: Fig. S2A, Additional file **8**)  Additional file 8: Table S2. MS/MS data
Genes (467): KRT34, F12, MSN, HP, YWHAG, FN1, TTR, COLEC11, PSMB2, CNDP1, ALPL, KRT71, CTSV, LPA, TF, KRT35, PTPRB, DPP4, JCHAIN, SLC44A2, ITGB3, PSMA6, SERPINA12, CA4, PCYOX1, ITIH1, CFHR2, A1BG, ACTN1, RBP4, LAMP1, PLTP, C8B, KRTAP11-1, PTPRJ, CARD9, GAPDH, ASAH1, IGF2, GP1BB, NCCRP1, EZR, CFAP54, CTNNB1, C1RL, CASP14, ITGB1, KRT2, ECM1, CSTA, ATRN, GPX3, GDI2, LACRT, STOM, C8G, BASP1, KRT33B, ITGB2, KRT4, KPRP, FLNA, NBPF1, HGFAC, GM2A, HLA-A, GP9, DSC3, LIMS1, TLN1, C1S, FLOT1, KRT1, ACTBL2, RNASE7, APOH, ALOX12B, CLDN5, HBA1, PTGFRN, IGFALS, FABP5, PLP2, RAB8A, COMP, SERPING1, STX7, OLFM4, PIP, KRT5, PLG, TXN, PROC, APOA2, VCL, CFL1, SLC2A1, PDCD6IP, ARRDC1, PSMA1, SPRR4, ORM2, PLSCR3, ITGA6, ANXA1, KRTAP13-1, S100A14, HEG1, CETP, APOA4, APOC2, KLKB1, ALB, VDAC2, CLU, CPB2, TGM3, H4C1, USE1, ENO1, NHERF2, TM4SF1, HSP90AA1, AGT, CPN1, HABP2, LBP, ARG1, HSPA5, CFI, FERMT3, MFGE8, F13A1, KRT82, GNG5, IGFBP3, ITIH2, SPP2, ICAM3, SOD1, BAIAP2, ADIPOQ, CTSD, APOC4, PIGR, FLG, COLEC10, TSG101, ILK, APOF, CD151, LRG1, RALB, PKM, AFM, POF1B, F11, HLA-DRA, SSC5D, MUC5B, XPNPEP2, VNN1, APCS, FLOT2, CD53, BCAM, CAMP, LYZ, HPR, SERPINA4, KRT17, CP, PROZ, C6, KRT77, PGLYRP2, KRT28, TTYH3, SERPINA1, SERPINA3, YWHAH, KRT79, CFHR4, PSAP, FNBP4, FCER1G, HBB, VWF, FGB, SLC3A2, AHSG, C9, CD9, TGM1, KRT8, MME, KRT13, FCGR3A, FLNC, TSPAN4, S100A12, ICAM2, THBS1, B2M, AGL, MASP2, ABCB11, BCHE, SERPINF1, SERPINB12, ZGRF1, SDCBP, SLC1A5, CDH5, GC, ITGA2B, GNG2, HSPB1, CAT, GYPA, EHD4, GPRC5C, KNG1, C4A, CPN2, LTB4R, HRG, PODXL, CALML5, SNAP23, C1QA, EEF1G, CTSA, HAL, FETUB, A2ML1, SERPINB4, TSPAN9, JUP, LGALS3BP, PPIA, FGG, GPRC5B, CD34, MBL2, LDHA, C3, C16orf54, ACTB, CD14, AZGP1, KRT36, RHOG, MMRN1, PTX3, CUL1, GNAQ, CEACAM1, PKP1, FGD6, LCN1, ORM1, AMBP, F13B, DMKN, CALML3, GGCT, IVL, YWHAB, KRT6A, CYBB, ATP1A1, VPS37C, YWHAE, PARVB, SERPINA6, CD36, PON3, ITIH4, F10, FCN3, SLC44A1, TMSB4X, VAT1, RPLP2, CTSB, C1R, FCGBP, HLA-B, C4BPB, SLC25A5, ITIH3, CD63, AQP1, MYH9, CLEC3B, BAIAP2L1, SCGB2A1, PLSCR1, VPS37B, SFN, PRDX2, HSPA6, SERPINB3, TSPAN14, PLEC, YWHAZ, MASP1, S100A2, S100A9, LCAT, SERPINB5, PRG4, KRT32, COL6A3, KRT84, CD44, CDC42, C2, LGALS7, SERPINF2, ACTG1, C1QB, APOA1, RDX, TSPAN2, CFH, COL1A1, PROS1, FAM151A, PFN1, TFRC, SELENOP, PTPRC, GNB2, KRT25, APOC1, RAB8B, KRT80, ITGA1, DMBT1, PZP, HPX, SLC4A1, NHERF1, EMCN, TEX12, PRDX1, KRT24, PON1, PSMA3, SAA4, KRT16, CFHR1, FGA, C1QC, S100P, CD177, S100A11, CFB, KRT76, APOC3, YWHAQ, C8A, CAPN1, SERPIND1, ATAD2, MUCL1, RBKS, S100A8, C5, QSOX1, GSDMA, CD59, HLA-C, HLA-DRB5, TSPAN7, SAA1, F5, APOL1, SMCO1, FLNB, KRT10, A2M, SELPLG, CLIC1, GNB1, C4B, ADAM10, TYROBP, GLIPR2, KRT78, VTN, ANPEP, SERPINB7, APOD, LUM, SERPINC1, APOE, TPI1, CD37, RAC1, APOB, SHBG, EPS8, KRT31, LTF, KRT6B, S100A16, LCN2, APOM, F2, C5AR1, KRT9, KPLCE, F9, SPN, PECAM1, CTSH, KLK7, ALDOA, DSC1, GPLD1, NT5E, KRT85, F11R, RAB10, SELL, GSN, KRT23, SBSN, BLMH, FBLN1, SLCO2A1, CD82, SYPL1, KRT14, PSMA5, DSG1, RAB5C, SLC7A1, EFEMP1, ANXA11, CD5L, MYCT1, DSP, GYPC, DCD, CDSN, LRRC15, EFNB1, MARCKS, C7, KRT27, HRNR, SERPINA7, RAB7A, CFP, KRTAP13-2, FER1L6, CD81, TMBIM1, FLG2, EHD1, KRT75, C4BPA, F8

Column: 12951_2023_1917_MOESM8_ESM.xlsx-U9-Gene_names
Caption: 2030 and 2626 proteins for urine-derived EV (Additional file 1: Fig. S2A, Additional file **8**)  Additional file 8: Table S2. MS/MS data
Genes (1969): KIAA1549, ARHGAP18, FXYD1, RPLP0, RAN, MAPT, VPS4B, LMAN2, CD81, ALDH1A1, ENDOD1, TAGLN2, LRRC15, PROCR, ATP6V0D1, CTNNB1, RNASE6, SLC1A5, CCT5, CADM1, CSF1, KRT77, GRHPR, SLC1A1, NEGR1, PRKCI, CLDND1, SLC39A8, BTN1A1, FAM174A, THY1, AP2S1, YWHAQ, NT5E, ATP6V0C, RAP2B, SLC5A1, CDH1, SLC12A3, FER, G6PD, SLC4A1, ALDH3B1, DHRS2, HK3, PPA1, RPS9, PRKCZ, ANXA11, RENBP, KL, KRT4, NOTCH3, ICAM1, NCK2, RNPEP, ALDH7A1, SPR, GSTM1, MARVELD3, NDFIP1, LGR4, ACP1, SERPINF2, UNC5CL, SLC47A1, ZG16B, MGST1, SLC5A10, HSPA8, C11orf52, DHRS1, NID1, HEXB, ADCY3, HSP90AB1, LAMTOR5, TMEM67, ITGA3, IDNK, MUC1, RPLP1, GPM6A, PSMD5, MYO5B, FLVCR2, CYB5A, TPPP3, ITGB2, AP2A1, CSE1L, ESAM, AMY2A, VDAC1, PAFAH1B1, ALAD, LRP2, NPC2, ADGRF5, PSMA6, GPD1, FOLR1, TPD52L1, MYO6, RAB23, CAB39, CFD, TPMT, SLC26A4, ZFYVE19, HSPA4, PARVA, ALPL, TMEM248, KPLCE, EEF1D, AP2B1, JUP, MMRN1, DNAJB6, TSPAN8, UCHL3, CRIP2, KRT85, PSMA4, ARHGEF37, TM4SF1, PRKACA, RALB, A1BG, ARF4, LPL, CDH16, CTSG, SCRN2, GNAZ, STK11, RPL4, ARHGAP1, CCT6B, RAB25, SLC22A2, NAXE, CYSRT1, SLC16A10, KRT18, ATIC, TAX1BP3, GPX1, ACTR3, S100A16, PDXK, LANCL1, RPLP2, PCDH1, BPNT1, FTCD, EXOC1, MAP2K2, UMAD1, CEACAM7, NQO2, SLC49A4, STEAP4, PLAC8, TRIM23, GNB1, CIB1, RAB5A, S100A9, IGFBP7, NRSN2, BST2, ATP1B3, PTPA, ALB, PLPP3, IFT56, NME1, ATP6AP2, PATJ, NDRG1, CSNK1A1, IAH1, ALPI, SDCBP2, ACTBL2, PROM2, SERINC3, CHMP5, AKAP19, KRT40, STATH, FGF1, PLSCR3, LAMP1, MBP, NUCB1, RAB12, RPL12, NCCRP1, ATP6V1C2, VPS4A, HAAO, HBA1, HPD, LASP1, SLC26A11, GDI1, ATP6V0A4, KIAA0825, SLC6A19, GNG7, RPL8, STAMBP, ALDH9A1, CYFIP2, AK1, CTSC, ITM2B, DCPH1, CRIM1, CEL, CAPN1, PPP1R16A, DCBLD2, PCK2, F3, TPP1, SLC44A4, MITD1, FTH1, CLDN3, PLCD1, CTDSPL, FGA, FGG, TGOLN2, RPL3, DNAH9, TUBB8, PLXNB2, UBE2L3, NOTCH2, OCLN, GSTM4, TM7SF3, MAPK1IP1L, ORM1, TAOK2, CRNN, ANPEP, GPRC5C, PLAU, ATP6V1C1, GNAI3, CA2, DNM2, MARCKSL1, SHISA5, VCP, SNF8, TJP2, IQGAP1, SLC2A2, ASL, RAB14, DNASE1, CDHR2, PSMB1, PI4KA, APOA1, PCBP1, MGRN1, RANBP1, SPARCL1, TUBA1C, PSMC3, GNA12, PRKCA, HMCN2, GRN, MUC4, PRKCSH, ITGB1, CLEC4G, MDFIC, IMPA2, USP6NL, CSTB, FABP1, GNS, PHB2, TOM1L1, PLEKHA1, SPPL2A, NDRG2, CYRIB, GNG5, SH3KBP1, CUL1, GSDMA, PTPN11, RAB34, LRRK2, DOP1B, CEMIP2, LGALS3BP, EIF6, C6orf120, SLC12A1, TREH, EED, PPP2R1A, TMED10, QDPR, MFGE8, PGK1, ABCB1, GPRC5B, RAB9A, GALK2, SLC9A3, APBB1IP, STX3, GINM1, CUTA, TOM1, PTTG1IP, RPL11, VPS25, CLIC3, PSMB4, GET3, NSF, STOM, FRY, AKR1C3, LCN1, SLC2A12, AQP1, CAPN12, SYT7, PEBP1, SCPEP1, RRAS2, MATN4, GMFB, MTURN, MT1G, RPS26, RETN, COPS3, TKT, P4HB, TFF2, STK16, CLIC4, ATP8B1, SPART, TPI1, PRTN3, RAB22A, RPS18, STK10, AOX1, GUCA2A, GSTO1, TRPV5, HSPG2, FN3K, DHRS7, GOT1, CFB, NCKAP1, PA2G4, SLC17A5, WBP2, DSC2, RPL7, DUSP3, HEBP2, ISOC1, ANXA3, TBXAS1, PUDP, SERPINB5, MPDZ, SCARB1, SUSD2, F5, CTSH, VAT1, DSG2, CDHR5, SLC16A4, GLB1, A2M, SOD3, HBB, FLG2, NPTN, WDR1, PPL, TSN, ARF5, PGAP6, GCA, HTN3, S100A2, TMEM222, FAM168A, SERPINA3, TMEM192, CORO1B, AXL, SMIM22, GRB2, DAB2, CDC50A, SDCBP, MIF, SEC23B, ATP6V0D2, NEBL, ALDH3A2, GRB7, RAP2A, ALDOB, COX7A2, H4C1, PSMA7, RNASE2, PLLP, RPL27, CCDC92, HPRT1, DIAPH1, SERPINC1, TBC1D10A, KRAS, GLG1, CHMP3, CNN2, TMEM106B, GNAI1, GM2A, SFN, GSTA1, GOLM1, PPP1CB, PSAP, MASP2, DSG4, SLC35F2, RHOG, COL6A1, PVR, PSMD11, GNG2, PBLD, MAL2, RPS24, GRTP1, ENAH, HPX, PTPRG, SLC44A1, USP8, PDGFRB, ACVR1B, NUTF2, DHX30, ROBO4, HINT1, CALCA, PCBD1, KRT6C, CEACAM8, SLC7A9, APP, PRKACB, NEDD4L, SYPL1, ARPC1B, CC2D1B, PRDX6, HRAS, PSMD1, RPL7A, CTSD, NPHS1, HLA-DRA, CRCT1, UBE2V2, LAIR1, TCP1, FAM177A1, CD59, SLC39A4, DPP3, RAB3A, SYTL2, RAB8B, DPP4, ADH5, CALML3, SH3GL2, CHP1, KRT6B, GALM, TTC38, VCL, GC, PDE8A, LSR, PTH1R, MYLK, TPM3, EZR, ASPDH, VIM, PCMT1, NUDT5, ICOSLG, PCNX4, ARPC4, RAPGEF3, IMPDH2, FBLN2, NARS1, RRAS, TF, SLC7A5, UPK3B, MUCL1, ATP5F1A, KRT6A, KRT27, PDE8B, STAT3, STXBP3, UNC93A, FMO1, SLC4A4, ARG1, MBLAC2, BAIAP2, CRYZ, STK39, RP2, ARPC5L, NPNT, SMS, PTGFRN, ORM2, TTR, ANXA5, DLST, CD300LG, KIRREL1, CTTN, HSPH1, CTDSP2, KALRN, SLC6A6, COMT, C3, RPL18, SLC5A11, WASF2, RPS2, PTPRD, RAB21, CNFN, SKP1, CLDN23, RAB11FIP5, PIGR, GGCT, NPR3, PALS1, NIT2, C6orf132, KRT9, PTPN6, TBC1D24, A2ML1, LCN2, AHCYL2, DDAH1, RELT, APMAP, EPS8L1, RSU1, ATP6V1E1, RAP1A, ARL8B, ANXA10, GAA, VNN1, XPNPEP1, ROBO2, SERPINB12, AGBL1, RAB35, UCHL1, SMIM5, UGDH, RPS28, TGM1, ARRDC1, PSMB5, NHSL3, CREB3L3, DYNC1H1, CRYM, PSAT1, NT5C, LCK, APOA4, OXSR1, KRT36, CHMP2B, GANAB, WDR72, DAG1, MTAP, STXBP4, KPRP, ALDH8A1, HSPA2, SLC2A9, KCTD12, PFKL, IST1, ERP29, AQP2, COPZ1, KIF3A, CTNND1, TUBA4A, SPRR2A, SLC19A3, DDC, MGAM, UGP2, AMBP, TFG, CFL2, RNASE3, KIFAP3, HNRNPA3, PAFAH1B2, RPS14, IGF1R, GNA13, MSLN, AHCY, SHISA2, MYADM, CYB561, CCDC50, LAMA4, ARHGEF16, PAH, NSFL1C, CBR3, AKR7A3, ATP9A, ADAM9, ARHGDIB, NAPRT, MPO, MYOF, APOH, CLDN19, SPATA31G1, PRDX5, CDH2, CDK5, NAMPT, CEACAM5, ACP3, PSMD9, VTA1, PRR4, HFE, DBNL, SLC2A5, TOGARAM1, CLIC6, RAB2A, TXNRD1, SMIM1, SERPINA5, FBLN1, NCS1, LY6G6C, CDK5RAP2, CPNE8, PRKCD, CROCC, ADGRF1, TWSG1, ADIRF, SNX27, CES2, CASP14, CYS1, SFT2D2, KRIT1, RAB27B, PGLYRP2, SLC3A1, RAB13, ARRB1, TMC4, ITGB3, ENPP6, LTBP2, FBP2, SPINK5, PKM, CLDN12, STAM, RNH1, GPX3, PTPRA, BKGD, HEPHL1, BOLA2, PSMD2, KRT82, BAX, ELOC, SPINT1, TSPAN2, COL15A1, GNAO1, PIN1, CPNE5, RAB43, SHMT2, TLN1, PDCD6, PLCG2, ARMH4, EIF1, LDLR, GATM, PTPN13, HEG1, MAOB, MUC20, PAK4, CAPN6, ZDHHC1, UPK2, BLVRB, PREP, CHMP6, NAXD, ZFAND2B, MMP8, VAV3, GPX4, JCHAIN, GJA1, RARRES2, HLA-DMA, PROZ, TTC7B, RTCB, SCRN1, PSKH1, APOE, SRC, APEH, RAC2, CD55, MYL6, KRTAP11-1, GOLPH3, CCT7, PARD3B, MRGPRF, S100P, SDC2, TPM4, PTPRS, PODXL, PLS1, CPM, RAB1B, COBLL1, RPS3A, DYRK2, PSME2, ANGPTL2, CLDN11, KRT79, ADGRG6, ULK3, TUFM, EFHD2, MLF2, FRK, PLPPR1, RPS16, SMO, CEP104, PAK1, CDH11, RILPL2, CD151, BST1, IFNGR1, LYPD2, RAB1A, DUOX2, SHMT1, FLNA, CD7, C1orf116, KRT2, CPVL, LRRC47, GPD1L, WWP1, GBE1, SYK, PMVK, SPRR1B, SCAMP4, PLEKHB2, GPRC5A, ARL3, SAT2, DSG3, SNX9, TRPV6, HNMT, PCOLCE, NECTIN1, CSTA, PHGDH, SLC28A1, GHDC, KRT78, RNF11, PHPT1, SH3BGRL3, CPN2, STAP2, GLTP, HSPA12A, GNG10, PTPRJ, NTNG1, ENPP3, EGFR, ACE2, TSPAN4, TSPAN1, MYH14, YIPF3, GNPDA1, S100A1, ATP2B4, TWF1, SLC17A1, KRT75, IGFBP3, FLG, TPT1, GLRX3, TUBB, SMPDL3B, DNPH1, XYLT1, SNAP23, TRRAP, VTN, ITGB1BP1, VPS37C, PTPRF, CDC37, PAFAH1B3, KIF21A, LMBRD1, PDCD6IP, ENO1, PNP, APOA2, VPS37D, SLC52A3, PSMA1, ALDH2, LHPP, MAPK1, CAPN7, CACNA2D1, ENTPD5, CTDSP1, CST6, TMEM52B, PHACTR4, RHOF, CLIC1, DNASE1L2, ACTB, TPD52, MDH1, NCALD, KRT32, KNG1, RAB3D, VPS28, PRSS8, CLIC5, GLRX, SLC22A6, PTGDS, CALML5, LTF, EPHB4, CAPZA1, SLC5A2, FHL1, PSMC2, CHMP1A, PPP1CC, SNX2, CD63, RSPRY1, FABP3, MFSD6, GSTM2, PSMA5, TOLLIP, CCN5, GDI2, PPP2CA, USP5, WFDC2, ATP1A4, DDAH2, PEPD, UMOD, MMRN2, ATP11A, KPNB1, IFT57, PHYHD1, MT2A, PCSK1N, PTGES3, ITGAV, RAB10, EHD4, GPI, PITPNB, KRT7, ASAH1, SERPINA1, BRI3, GABARAPL2, PVALB, ASPRV1, MELTF, LMNB1, NHERF1, PPIL3, ARHGAP29, SERINC1, COTL1, SLC12A7, NAPA, GSK3A, STK24, MYO7B, SLC13A2, DSP, PTER, MYO1B, CD44, FN1, PGCKA1, PIK3IP1, CYSTM1, SNX5, ENOPH1, ABCD4, GNG12, ATP6V1F, LCP1, RPL18A, LAP3, RFTN1, TTYH3, PSMD14, ABI1, GP6, IQGAP2, SLC5A9, CD2AP, PRSS3, H1-0, S100A8, MAPKBP1, CLEC14A, MUC13, EPN1, CDC42BPB, SLC5A12, ARF6, FGB, AIDA, KRT17, PLD3, GMPPA, RALA, PSMC1, XDH, RHOQ, PAICS, SPINT2, RAD23B, SPP1, ANXA4, HLA-DMB, SCARB2, CAPZB, FBP1, DNAJC5, PACSIN3, UBE2K, MEGF8, SLC29A1, GSTT1, ATP6V1H, RNASE1, SCAMP2, CRB2, GNA14, KRT25, PIK3C2G, MAN1A1, PRKAA1, CAP1, RPS4X, ITGAM, CLDN2, LEPROT, EGF, MVP, LSM4, RPL23, MPST, RAD50, ESD, UBXN6, BHMT, DIP2C, CCT2, KRT14, MINK1, TMBIM1, UGT2A1, GDPD3, KIF3B, SNX3, ASPA, LGALS1, AP2A2, CFL1, TGM3, SHANK2, ACO1, KCNJ1, PNKD, S100A10, SLC5A8, ABCB11, RAB20, OPLAH, CDA, SVIP, EDIL3, B4GAT1, LGALS3, DYRK3, DSTN, EFEMP2, FCGRT, CLEC3B, BPIFB1, ITFG1, H1-5, BAIAP2L1, PTPRO, HNRNPK, S100A14, KRT8, ICAM2, SERPING1, UBE2V1, LIN7C, AP1G1, LAMTOR4, GSS, DPP6, RPS25, GGH, FABP5, MMP9, NPR1, MGST2, TRIM47, INPP5A, HEBP1, EML2, AGA, GSK3B, SIAE, CAB39L, AFMID, CD99L2, PALM, CC2D1A, CD300A, DMXL1, NQO1, ATP6V1G1, NPEPPS, DIP2B, BASP1, SPAST, FCRL6, PRG2, YWHAH, KIAA0040, ELANE, GAPDH, RAB17, ALDOC, CYBB, PKHD1, NFASC, S100A11, CXADR, IL1RN, CDH13, ACAT1, ACSL4, EPS8, ARL15, TBCA, GIPC2, APOC1, APRT, ENOSF1, GNAS, SLC22A12, ISLR, PLSCR1, NPHS2, TPBG, POF1B, RUVBL2, XPNPEP2, AZGP1, RPS15, CMBL, PRKAA2, DYNLL2, BID, MUC21, POTEI, SLPI, PDCD10, TSPAN14, ADD3, CRABP2, RACK1, EFNB2, CALHM5, FAM234A, ATP6V1B1, APOD, CKB, PGLYRP1, HLA-F, CUL3, EDF1, AHCYL1, DMBT1, EEF2, ARPC3, SLK, GPM6B, TARS1, MUC5B, CAPG, CD14, RPL30, STK26, GSTP1, PRDX1, GDA, SERPINA4, LPCAT2, PGLS, MVB12B, TMSB10, STIP1, LY6D, RAB27A, FBF1, APLP2, SLC34A2, NAP1L4, ITM2C, HMMR, CLU, STX2, SLC5A6, C1RL, PPEF2, XYLB, CNDP2, CCT3, LGALS8, HAVCR2, VTCN1, MGLL, CCM2, SLC2A13, BIN1, DEFB1, FLOT2, TRIP10, RAB18, PDCD5, CD58, ANO6, NECTIN2, CFAP20, RPSA, CTH, UBL3, EFNA1, VAMP7, DPYS, TPCN1, GRB14, AHNAK, RAB5C, RAP2C, NRAS, SEZ6L2, GAMT, CLCA4, CCT6A, GSN, ARL13B, ASS1, SLC6A13, TSPAN18, SELENBP1, YPEL5, TMPRSS11B, STX12, SDSL, ATP6AP1, SLC35F6, TSPAN9, PRKAR1A, KRT10, EIF2S1, PGRMC1, CD177, FBN1, ENPEP, PPP2CB, PPCS, MYH9, TOM1L2, GFUS, ANXA1, ARL6, ITGB5, ATP13A3, FAM151A, WIPF2, RAB29, PSMD4, RPL23A, MDH2, CPQ, ITGB8, ABCC2, GPT, CHMP4B, TUBA1B, COPS2, EFNB1, CAPS, CAMP, AMY1A, UBTD1, TGM4, PMM2, GNAI2, KRT1, ECHDC1, CNNM3, PICALM, PLPP1, F2R, NEDD8, PDIA6, CPNE1, AIF1L, LRRC57, MAT2A, APPL1, HDHD2, ITIH4, PPIE, NHERF2, BSG, OSTF1, BLVRA, PLBD1, TMEM50A, VAMP3, IL1RAP, TMPRSS11D, KHK, PKD1, MAPRE1, PDE9A, RAC1, CR1, TSPAN7, CSPP1, RPS3, FAT1, RAB3B, FLOT1, RAB5B, VTI1B, RNF150, WASL, PLPBP, PLS3, CHMP4C, RHEB, HLA-C, CPPED1, SORD, ATP1A1, RAB2B, SNX18, PLXNB1, CFI, THADA, CRYAB, FBLN5, RUVBL1, SERPINB1, BRK1, PNPO, UEVLD, VAMP8, PTPRC, CLDN10, TGFBR3, AMIGO2, MRAS, ECM1, CTNNA1, MSN, MTPN, CLTRN, PCYT2, THSD7A, EFHD1, PSMA2, HP, ACAT2, ATP6V1A, PCYOX1, PTGER4, RIDA, S100A6, S100A12, RHOB, MYO1D, CARMIL1, EIF1B, DSG1, PLEC, MARCKS, HINT3, PSCA, DPYSL2, TKFC, LIME1, RBP5, MYO1C, INHBE, PRDX2, FBXO2, TES, MEAK7, UPK3BL1, BBOX1, HLA-A, GLIPR2, SOD1, OTUB1, EPHX1, KRT31, ZC3HAV1, TUBB6, GALK1, SUCNR1, SLC22A4, BROX, BPI, TMC5, SPRR3, CA12, VPS9D1, MNDA, SLC6A14, ARSF, F11R, CSK, STK25, RPS5, SLC13A3, PTMA, KRT35, IFITM3, LRRN4, MPI, SH3GL1, ACP2, BLMH, GSR, MT1H, HSPB1, CD9, PLCB3, CRB3, S100A13, KRT19, NAP1L1, PI16, TMSB4X, PKP3, CAPN5, P2RX4, PELI2, SEMA5A, SERPINB6, STK3, MINDY1, RHOA, PPIA, APCS, PPP2R2A, PFN2, PRKAG1, GOLIM4, ALOX5AP, CD248, DNAJB2, HPGD, ATP5F1B, KLK3, SLC7A8, SERPINI1, UGT2B7, CSNK1G1, SERINC2, LGALS7, LMNA, AKR1B1, LAMP2, PEF1, PKN2, UBA1, QPCT, AGRN, CP, NAT8, PSME1, EVA1B, BHMT2, ACTR2, POLR3D, EPS8L2, ACTG1, AKAP7, CAST, CEACAM1, SLC22A11, CLDN5, ALDOA, EFNB3, SLC6A8, CLRN3, BAMBI, HPN, GALE, DCTN2, RAB8A, GNB4, STX4, HGD, RIPOR1, PPP1R7, ACTR1A, FASN, PROSER2, LTA4H, AHSG, SLC39A14, PPIB, CAND1, LYPLAL1, CPE, SLC25A3, CRK, LPA, PGM1, TUBB3, HACL2, ACE, VPS26A, CLTC, CSNK2B, IDE, MPZL1, SLC3A2, ACTN4, ENTPD3, AZU1, PLP2, DDB1, RHOBTB3, PLA2R1, DCXR, NCSTN, PSME4, SLC11A2, PSPH, HTATIP2, FTL, BCAM, IVL, KRT33B, HRNR, TYRO3, HGS, ANXA7, HNRNPA2B1, EXOC2, HRG, AP2M1, PCK1, DENND2D, MXRA8, SULF2, CAPN2, NR5A2, HSP90AA1, HOXA7, IL10RB, MTHFD1, HMCN1, SEMA4B, TACSTD2, COL18A1, BCR, CPNE2, ITCH, USP14, EEF1B2, CST3, SLC22A13, ASRGL1, ITIH2, LYPLA1, SPTAN1, ABHD14B, CCDC198, AARS1, CCDC178, TSPAN6, ARPC2, CTSB, SNRPD3, TXNL1, IDH2, STARD10, CNP, VIL1, CD47, GNAQ, VDAC2, AMN, ADAM10, B2M, WDR59, SLC47A2, RPS8, ARMC9, CRKL, HSPA5, PIP4K2C, HBD, SERPINA7, VNN2, DSC1, SLC31A1, AKR7A2, CANX, PTK7, CAT, SBSN, CXCL12, SHISA4, TMEM63A, APOC3, DYNLL1, DNAJA1, ITGA1, COMP, HSPA12B, VWA5A, YKT6, SLC23A1, TMEM256, HYDIN, ABCC4, KRT71, SLC36A2, ADD1, DNAJB1, CDH6, LYN, DUSP14, ACLY, CMPK1, ETF1, HLA-G, TENM2, RHOD, VPS36, GLO1, CPNE3, MSRA, DCD, SUCLG2, RAB4A, ARHGDIA, ACMSD, CAPZA2, ATP1B1, VASN, SAMM50, SLC34A3, ALCAM, SLC15A2, BPIFA1, OSBP, CALML4, AIF1, NAALAD2, UFM1, VPS37A, DCDC2, HSPE1, CYYR1, SLURP1, CD300E, PDIA3, KRT73, UPK1B, TMT1A, ATP6V1D, PACSIN2, CD200, CRISP3, RHOC, TMPRSS2, LAMTOR1, CALR, ALDH6A1, SPAG9, DLK1, CD82, ILDR1, PSMA3, EHD1, TSTD1, FANCI, VPS37B, GMDS, SCAMP3, PROM1, PDLIM2, PGD, VAMP2, BDH2, EFR3A, OLFM4, KLC4, CDC50B, RPS19, ANXA13, CAPNS1, PKD2, CYFIP1, ARHGEF10L, TAOK1, EXOC5, EVPL, TXNDC17, TAOK3, ATRN, EIF4H, FKBP1A, FAH, TALDO1, LYPLA2, IL18BP, IQCE, DPEP1, EEF1G, PTPN23, GNB2, GIPC1, VPS29, STUB1, NAGK, COASY, KIF12, PITPNA, ARPC1A, INPP5E, CNTROB, MAPK15, ADSS2, MT1F, PKP1, SORT1, KRT12, PARD6B, PTGR1, APPL2, SCIN, APOF, GGACT, ARHGEF17, CHMP2A, VMO1, TSG101, PLCB1, SLCO4C1, SERINC5, ZNRF3, MCRS1, VTI1A, SLC44A2, EPCAM, RAB7A, CHMP4A, KLHL22, CDC42SE2, SPOCK2, SH3BGRL, GPC3, DST, EFEMP1, CD46, KLK1, PDCD1LG2, VDAC3, EIF3A, SLC25A6, SNCG, ARPC5, ERO1A, IGSF8, TSPAN3, SH3BP4, VAMP5, RAP1B, ACTN1, RPL27A, SLC22A8, KRT16, NIT1, ATP6V1G3, IDH1, RALGPS2, FLRT3, PRKAR2A, CHL1, ARCN1, PSMC5, SVIL, IFT81, QPRT, DBI, CUBN, SPINK1, NF2, STRADB, FXYD2, MIOX, HLA-B, GLOD4, SRI, CORO1A, FERMT2, CEACAM6, CST4, SPEN, TMEM205, CLDN14, LDHA, PDLIM5, YWHAZ, STX7, CPNE6, LYZ, STX11, PSMC6, ACY3, GNA11, SQSTM1, UBTD2, PRNP, SEC24C, UPK3A, GSTM3, ATP6V1B2, STXBP2, PDZK1IP1, MT1X, PFN1, CCT8, CALB1, MVB12A, ACY1, SLC27A2, TXN, RPS12, VPS35, NAPSA, CLDN8, CA4, QSOX1, UQCRC2, PKLR, BCAN, L3HYPDH, HLA-E, PGM2, DPP7, SCAMP1, FAM168B, MYO1E, CARHSP1, PLSCR4, CCT4, ATOX1, CORO1C, LRSAM1, AKR1A1, KRT5, ADH6, FCGR3A, SULT1C2, FIS1, ROGDI, PIP, SNX1, CCNY, BGN, NIBAN2, RBP4, SMIM24, KIF5B, CSRP1, MME, HSP90B1, TTN, ATP6V0A1, FLNB, ALDH1L1, FERMT1, DDR1, CDC42, RHCG, PEA15, BCAS1, CHGA, UPK1A, TM9SF2, RPL14, LANCL2, CLDN4, PARK7, F2, ATP12A, HAGH, CYBRD1, LDHB, YWHAG, MIPOL1, PRXL2B, PRCP, SPRR1A, LRRC59, LHFPL2, S100A4, ABCB6, ADH1C, RTN4, TMED2, STAM2, CYB5R3, RDX, HDDC2, LEPROTL1, OSCAR, CTSA, TRIM29, ANXA6, POTEJ, CRYL1, PRH1, MIEN1, LCAT, SLC22A5, CBR1, CILK1, ABHD17C, SLC17A3, FNBP1L, CDSN, ENTPD8, CNTN1, CHMP1B, YWHAE, SDC4, YES1, EPHX2, DNAJA2, YWHAB

Column: 12951_2023_1917_MOESM8_ESM.xlsx-EV-associated_proteins-T_T_Gene_names
Caption: 2030 and 2626 proteins for urine-derived EV (Additional file 1: Fig. S2A, Additional file **8**)  Additional file 8: Table S2. MS/MS data
Genes (100): KRT1, CLIC1, FN1, H4C2, CCT3, A2M, EZR, YWHAB, GSN, ANXA6, BSG, ALDOA, RAC1, EEF2, PDCD6IP, H4C8, H4C4, CCT2, MYH9, PRDX2, TUBB4B, CD9, ENO1, FASN, CCT8, YWHAZ, RAB7A, UBA1, H4C1, C3, SLC3A2, RAB5C, PGK1, HSPA5, GNB1, HSP90AB1, AHCY, H4C12, TCP1, KRT10, ACTN4, MSN, FLNA, CFL1, ANXA7, RHOA, PKM, LGALS3BP, ANXA11, VCP, H4C11, EEF1A1, ANXA1, ACTB, HSPA8, TFRC, EIF4A1, ACTN1, GAPDH, GNAI2, CD63, FLOT1, ANXA5, LDHA, CLTC, ATP1A1, ALB, KPNB1, LDHB, YWHAQ, RAB10, TLN1, H4C9, YWHAG, SDCBP, CCT4, H4C16, GNB2, ACLY, ITGB1, PFN1, PPIA, CAP1, TPI1, YWHAE, TSG101, RALA, CD81, CDC42, GDI2, ANXA2, IQGAP1, RAP1B, GPI, H4C6, GNAS, RAN, CCT6A, PRDX1, HSP90AA1

Column: 12951_2023_1917_MOESM8_ESM.xlsx-Apolipoproteins-T_T_Gene_names
Caption: 2030 and 2626 proteins for urine-derived EV (Additional file 1: Fig. S2A, Additional file **8**)  Additional file 8: Table S2. MS/MS data
Genes (13): APOA2, APOE, APOL1, APOD, APOC2, APOC3, APOC1, APOC4, APOA4, APOB, APOF, APOM, APOA1
